Paper: PMC8241609
Source: Rummagene, which extracts columns of genes from supplementary tables. Genes are given as human symbols even where the study used another organism, and not in the table's order.

Column: main.nxml--Probe_ID
Caption: genes showing significant pleiotropic association with periodontitis after correction for multiple testing using FDR (**Table 3**)  The top ten probes identified in the SMR analysis in the participants of East Asian ancestryILMN_1899903DDOSTPSD4CASP3LMBR1GFRA2DOK2TOMM5BX094911NAA38ENSG00000204792.2PRRC2AHLA-LAC069213.1LIMD1RP11-448G15.3ERAP1BDH2
Genes (12): LMBR1, DDOST, GFRA2, ERAP1, PRRC2A, CASP3, LIMD1, NAA38, PSD4, BDH2, TOMM5, DOK2
